Paper: PMC10790336
Gene lists read by software from the paper's tables and supplementary files (Rummagene). Names were converted to human gene symbols, whatever the organism studied; row order is not kept.

Column: CG-24-287.nxml-Table_3-Gene
Genes (5): DNAJC6, NF1, RET, TMPO, WRN

Column: CG-24-287.nxml-Table_4-Gene
Genes (6): FOXP1, PPARG, PPM1B, PPP2CA, SFTPC, TMEM67
